Paper: PMC11639872
Gene lists read by software from the paper's tables and supplementary files (Rummagene). Names were converted to human gene symbols, whatever the organism studied; row order is not kept.

Column: peerj-12-18627-s005.xlsx-TableS22-Unnamed_7
Genes (1189): FDPS, ID2, TOR1B, ZIC4, SLC15A2, CTHRC1, KLHL7, KIDINS220, TMEM86A, GPX4, MCM5, ASCL4, ALG12, OFD1, FOSL1, GHDC, TYR, KIF1B, ENPEP, PKD2L1, ABCA3, FKBP3, RAB30, TTC4, PTER, PTPRD, FUBP3, BHMT2, UPB1, METTL18, MTPN, TECR, LIPT1, CYP39A1, WRAP73, TDP2, DNMT3A, NDC1, ALPL, MYOF, CTRB1, PRSS12, PKM, AS3MT, FOLH1, FADS6, FOLR3, NTN1, KMO, FMO5, TLL1, NR2F2, LANCL3, C2, PCK2, FOXD4, B3GALT6, LPA, LPCAT3, SMC2, RPA2, TAAR6, CPLX2, CRB1, BCO1, GATD3, BCAN, HAUS3, SKI, PLG, ABI2, KLF7, ZNF808, MOGAT2, SFI1, FAXC, DMBT1, RDH16, DROSHA, HMGCL, NAA40, TACR3, TBCE, SLC18B1, PCGF3, KCTD21, MC3R, RTEL1, MSH2, LRR1, RET, CDKN3, SCPEP1, MIIP, LMNB1, ABITRAM, SELENOI, CELA2A, FADD, NTRK2, ACSM1, ADGRB2, OTOL1, KNOP1, RAB5A, UMOD, TCF24, AMOT, XKR6, MSH3, RAB38, CASP3, TRPA1, PIR, NUDCD1, SFXN2, FGFR3, MLH3, COL24A1, SULT1B1, DHRSX, CSTB, WEE1, MAP3K2, TSTD1, NYNRIN, SLCO4A1, OSBPL1A, PKDREJ, ABCD4, SNRNP40, NSMCE2, ADRB2, BOLL, P3H2, TEX36, GREB1L, L2HGDH, SPC24, POLE4, LGALS3BP, M6PR, TAT, RNASEH2A, ALOX5, ZNHIT3, TSPOAP1, FIBCD1, RBMS3, TTLL7, CENPN, GRM3, SLC16A3, HMCN1, PRSS16, FOXK2, CNNM2, ANKRD16, ADHFE1, GON4L, SLC27A1, KCNJ6, TSHR, HDAC10, ACY3, LIN37, HPRT1, TRIM56, PYGO1, SLC1A3, RAB14, BPNT1, DHX36, PRTG, SNUPN, WNT5A, MESP1, TRIM33, TXNL1, BMS1, POLE, KLHL27, SYT6, SPTBN5, THBS2, PPIP5K1, GOLGA3, HSDL2, TDRD1, RFC5, EOGT, C14orf119, AGRN, MDC1, ATM, NANP, HACL1, C3, CDADC1, DEPTOR, NPY4R, SLC24A3, CDCA7L, RDM1, SAMD14, RETSAT, DUSP1, TMEM101, MEOX1, FBXO15, BDKRB1, STS, UMPS, KLHL6, HDDC2, DCXR, TGFBR3, GINS1, SDK1, PARP2, DMD, SLC9B2, IGSF9B, MATK, WWC1, SCARB2, AHR, DPT, TRIM71, ALDH2, HAUS7, TMC7, SEC14L1, LIPK, SLF1, KY, GMPR, PREPL, NAT16, RHOC, ADRA2A, ZNRD2, TDG, FCN2, PLA2G7, TEX55, CTNS, PGAM5, TIMELESS, CHEK2, NCAM1, UGT8, GBA1, TRIM2, POLH, MARCHF5, CYP1B1, MPI, KCNG1, FBXL2, TTR, NPR3, YWHAB, GALR2, COL21A1, FEM1B, IGSF10, HES1, FGF17, OLA1, TRPC5, AIG1, SDCCAG8, HSDL1, LBP, PRC1, ADAMTS6, ANTXR2, SLC6A5, KLHL17, CENPI, RFWD3, ADD1, FGF16, GINS3, CRLS1, FBLN1, TTK, GAD2, GEMIN4, COL6A3, CASP7, CLN3, PIDD1, UHRF1, MOXD1, MLH1, TRAF4, RPE65, RTP4, ELOVL5, ORC4, CYP46A1, DECR2, HNMT, KLC2, FTSJ1, KCNJ9, SZT2, TRIM45, WNT2B, MAJIN, TMEM175, ALPI, CYP4V2, SLC35A4, MEOX2, JUN, NUBP1, HGS, TRAF2, NHLRC2, MB21D2, RAD51C, ARSJ, KLF15, LMX1B, P4HA2, TRPV3, RNASEH2B, MFGE8, ECE1, KIF18A, WNT5B, BUB1, RBBP8, PDE12, GPR157, IDH2, DGLUCY, KHK, PKD1L3, ENPP3, MAPK6, GAA, UNG, CIP2A, PNKP, NEUROD1, CACHD1, SLC25A34, MYL9, TSN, TIPIN, GLIPR2, MRC1, NAGLU, COMMD7, RSPH10B2, GAMT, JMJD7-PLA2G4B, PHYH, SULT1C4, SLC7A2, PRDM6, ACCSL, MOCS3, ANAPC4, COL14A1, TTC23, NCAPG2, NCAPG, CCNA1, USP15, ANK3, RDH14, PPP1R16B, MCPH1, TBC1D31, ACSF2, SLC22A7, NRP2, LIAT1, EEF1AKMT2, ENPP5, CRYAB, ACCS, PARP9, LRP4, CNTRL, KLHL10, HEXD, DRD5, SPNS2, RAD54B, MXRA5, MAF, SSTR1, FGF9, PRRT2, FAT1, RHAG, NOXRED1, TAGLN2, RASD2, MFN1, PLEKHA1, NGFR, GPN3, PCDH8, ANKRD50, LRFN5, ZRANB3, COL11A2, PCSK1, WBP1L, KLC3, PROSER1, FGFR1, CALHM5, SYT10, FPGT-TNNI3K, ANGPTL7, TRIM3, APEX1, KLHL20, CIBAR1, CUBN, XPO5, HEBP2, NPEPPS, IPMK, KCNC2, PLPP3, NCAPH, GSTA3, LRRC46, ADSL, ALK, TRIM24, TREH, PFAS, IQCB1, MTBP, TUBD1, DZIP3, LMO1, ADCK5, IWS1, PPP1R27, GAREM1, ZNF32, NCAPD2, DCTD, MAB21L2, CRISPLD2, COL12A1, FBXL20, P4HTM, WNT6, NDUFAF6, AOC1, FAN1, BBOX1, SLFN11, LYPLAL1, PMS2, DCTPP1, TMT1A, MCMBP, WNK4, TMEM209, CAV1, NIT1, RNF123, SP9, PLD3, PCBD2, ROR2, HSPG2, GALNT1, RSPH1, NAXE, MSI2, DLL1, FZD4, OXSM, TNFRSF19, CEP72, PCDH15, TM7SF2, CTSC, PARL, DUS2, RUVBL1, WWOX, PBK, PLPP1, RAB11A, FOXB1, KLHL2, SLC6A11, MASTL, PRPS1, CALHM6, BCHE, ZGLP1, MAOA, SCAI, SELENOO, ACE, DPEP1, SPON2, MC4R, CETN1, SET, AASDH, STK25, C4BPB, WNT8A, PP2D1, AGMAT, TIE1, POLD3, CHRNA7, MAB21L1, ANK1, SPRYD3, EME1, SMU1, OIT3, HPGD, SDK2, PLK4, CHRAC1, NGB, ANKS1A, BLVRB, WDR76, FANCM, TEK, HDHD2, SPDL1, CEP78, QRFPR, ESPL1, AMT, SDR39U1, PNPT1, NUP210, EEA1, CFB, STAG1, SLC49A4, BOK, HELZ2, MTX1, DYNLT5, MSTO1, DDX11, PXDN, ZCWPW2, DPH7, TYMS, CASQ1, SCUBE1, ABCA5, RFC4, ROR1, SLC35F6, ATF7IP, KIF23, FIRRM, RBM38, ALDH9A1, CYP1A2, ATR, NUMA1, BTBD19, C12orf56, ACAT2, BTG1, FOXQ1, SOSTDC1, MMP2, BRIP1, ARHGAP24, TBX1, HSD17B14, LTF, RASAL1, TGM1, MNAT1, SLC1A2, GRM7, SSUH2, BIRC5, DNAJC9, SSRP1, XRCC5, CPAP, RFC3, CNBD2, LRRC58, TSC2, SPON1, CHRNA3, WDR49, RPA3, RB1, NUF2, ECHDC1, SOX14, ARIH1, ARL6IP5, TXNRD1, SLBP, HERC4, DONSON, MMP19, MORN1, ZDHHC6, HSPB2, GPT2, TNFAIP6, ABCC1, PXDNL, TPK1, F2, SORD, BROX, GCNA, TRPC6, PIGC, SCARB1, TRAF5, NUDT17, GDA, SMYD4, NEDD4L, JAG1, PKMYT1, TFF2, MATN2, FANCD2, VLDLR, KCNA3, CYP2J2, NPTX1, KIFC1, CAPN9, TMTC1, ABCB4, PGBD4, CYP17A1, DOLK, PAQR9, COL6A5, CXorf65, FADS1, RAC3, CYLD, MSX1, TRIP13, ACAD11, KIF20A, SLC17A5, CCHCR1, HTR6, TLCD5, FER, MIS18BP1, CHST14, SETX, FZD10, ACAD10, TP53I3, HIGD1A, BLVRA, POLR1A, TMPRSS11D, GADD45A, ORC1, FBN2, ERI2, UTP4, GDPD1, C2CD3, JMJD4, NEIL1, NEMP1, MYLK, DPCD, VIL1, CDK1, GLB1, MMP16, SPMIP2, HAUS2, G2E3, ADORA2B, NSMCE3, KIAA1328, TRPV6, SUV39H2, HPSE, POLE2, NKX3-2, BMP5, CTRL, RABGEF1, FSTL4, RNF17, FGF20, RBFA, KNL1, JMJD6, LIN54, ODF2, ANAPC5, DRD1, CENPE, SPOPL, ECT2, AVIL, SDR9C7, CDCA8, DSCAM, KCNF1, ADAMTS9, PTF1A, CTDP1, DNPH1, LRP5, PSME3, CISD3, FAHD2A, LACTBL1, OPCML, ADPRS, CMTM7, ARSD, TLX3, CSMD3, ITGAV, ACAN, IPO9, RCCD1, VAT1, CCNB3, LONRF3, FBXO42, NLE1, BTBD6, CHID1, HPS4, NCF2, IDS, MMP24, IGLON5, GSTO1, CACNA1D, MCM3, CNTN3, ANKK1, GDF6, ACSF3, SERPINB1, B3GALT1, FGL2, ANKRD39, NPTX2, ST14, AKR7A2, TSPAN7, STRA6, CCNB2, DNAJB4, PRIM1, MCEE, THAP12, BLM, ASPDH, ADGRE2, APMAP, DNMT1, TRMT9B, GALR3, FCN1, FRRS1, CRB2, QRSL1, P3H1, NAGA, MGAT4C, EGFL6, UBA52, UNC5C, MCMDC2, FANCA, LRRC14, ERCC6L, MSANTD1, SINHCAF, NCAM2, ZP2, IBA57, AGBL5, POLA2, TTN, ROBO1, FKRP, RPIA, GPHN, MYO19, GGH, GPR161, FAAP24, CACNA1C, GEMIN6, CHST1, RNF213, FDXR, QPRT, FAT4, NCK2, SLC23A1, TWIST2, MMEL1, ANO5, TLR1, WDR4, KDM1B, AGXT2, CYP24A1, ACSS2, NTN5, TRAF6, HRH2, ASRGL1, ADORA2A, RIF1, SLC46A1, CSTPP1, E2F5, CCNF, NPHP3, INF2, GRIK2, FZD5, NELL2, HEYL, ZC3HAV1L, CNTNAP5, SLC61A1, SLC22A13, MMP7, ZNF729, NPRL2, HELB, UGT1A8, CDC23, NLRP14, ANAPC1, ASIC2, NPFFR2, NOTCH4, BMP10, RRM2, ANKRD52, TSEN2, NME6, HLF, GTSE1, GP2, TXNRD2, KIF4A, RERG, TMEM205, DNAH5, APEX2, RAPGEF4, INHBA, DPYS, GIN1, CRADD, PPP1R12C, NODAL, BMP1, KLHL12, COLGALT2, WDHD1, GOT2, USH2A, RIPK1, CILP, INTS2, SCX, TTL, NPHP4, MYO7B, FAM124A, ZFAND2B, DAB2, GPR158, DMBX1, TIMP2, MEGF6, STK31, RFC2, TNC, MITD1, CA7, DDO, BRAT1, PLA2G4A, DIPK1A, SLC17A8, FUCA2, NAALAD2, EMX2, HELLS, SLC26A5, TACR2, HLTF, NAGK, SLC25A13, LDHD, HASPIN, ZNF714, ACP7, NCAN, DMRTA2, LRRC28, FREM2, MYL6, IMPDH2, HCRTR2, HPGDS, METTL27, TLL2, LIG1, CNRIP1, EDA, FBXL15, UTP6, EPHX1, ARSB, POLE3, SIAE, SLC6A13, HSD17B10, MCM4, LRRK2, ASPNAT, LRRC74B, ADAMTS18, MTFR2, TNFAIP3, PCED1B, EPHA1, DHRS7, CPQ, BARHL2, POU3F2, PARP1, RWDD3, VWDE, FBXW2, KNTC1, KLHL5, NPR1, NLRC5, INHBE, SASS6, CENPS, CYB5R3, OGFOD1, RTP3, MYL1, ANK2, SLC15A4, SIGMAR1, EDIL3, WDR11, MELTF, CALML3, EGLN3, TCF15, UBE2C, SLC23A2, AMBP, MSRB2, MCM9, PECR, EBPL, HEPHL1, TTLL1, MMP3, SLC16A10, TK2, MCM7, CCND2, NTMT1, TRAFD1, LTA4H, ANKMY2, DHRS11, CEP120, DXO, COL5A3, SPICE1, ADAM9, ANKRD63, ZMYND10, CELSR2, TMEM135, HMCN2, EPHA7, NOTCH2, DAPK3, CBR4, NUP107, MALRD1, E2F3, KCNMB3, FIGLA, COL1A2, APEH, KLHL18, SLC28A3, RIDA, ANKLE1, SSBP1, CSRNP2, SUSD2, SLC22A4, TRPC3, CIMAP2, SLC7A9, LRP6, ASPM, RFC1, TAAR9, TERF2, CCNE1, MYL12B, MMS22L, ECI1, DPH5, DNAI3, TNR, MPO, MATN1, ADGRB3, HAUS5, FCER2, SLC24A5, MTNR1A, HARBI1, IRGC, CLCN7, ERCC4, RCHY1, OR1K1, CCDC138, ACSM3, ATOH1, C4orf33, CDK2, EGFL8, DGAT2, ANKRA2, HINT1, LACTB, MUC5B, TMEM98, SLC32A1, GYG1, PKD2, OSGEP, TPX2, SRR, DNAH8, PRXL2A, SLC2A13, DLGAP5, SLC22A8, PCSK5, CAMK1, MCM2, EPHA6, GUF1, GAR1, TERT, WNT8B, RAD54L, VPS4B, CEP295, CD163L1, SLFN12, NMRAL1, PARP14, KIF17, DDX28, SNX17, TDRD5, SYT9, FMN2, MTR, SLC22A15, SLC38A9, DNTT, MAP3K7, SPATA20, MOV10L1, DHDH, RNASEH2C, MCM8, NTHL1, FBXL4, ADRA1B, PCNA, FBN1, ABCC12, CTTNBP2, ASMTL, OBSCN, ATPAF2, ANGPTL1, AGA, LOXL2, PEMT, NCKIPSD, ITGA6, GUSB, DNA2, GTF2B, APLF, KIRREL3, INHBB, RPAP1, CCDC14, TTC28, CIITA, NAXD, IDUA, TUBGCP2, KLHDC1, ACSL1, MCM6, NDRG1, MATN4, FEN1, CALU, CUEDC2, ITFG2, PPP1R3D, FBH1, MCM10, TIPARP, BHMT, LYL1, AAAS, PEBP1, RXFP1, INTS11, MRPL16, MEST, COL6A6, GALNS, TIMP4, ACOT11, ITPA, RRH, HECTD1, SH3RF2, NVL, ATIC, HAUS8, C1orf87, SNED1, SLC37A4, KCNG2, CYP2U1, MFSD12, ITGB6, VWA7, GABBR1
